Gene lists read by software from the paper's tables and supplementary files (Rummagene). Names were converted to human gene symbols, whatever the organism studied; row order is not kept.

Genes (951): A2M, ABCA13, ABCA3, ABCA4, ABCB11, ABHD5, ABTB2, ACO2, ACOX3, ACP3, ACSL3, ACSM1, ACSM6, ACTB, ACYP2, ADAD2, ADAM18, ADAM23, ADAMTS12, ADD3, ADGRB3, ADGRL3, ADH6, ADPGK, ADRA2C, ADSL, AFDN, AFF4, AGBL2, AGO2, AGPAT4, AGPAT5, AGTPBP1, AHNAK, AHNAK2, AKAP13, AKAP9, ALAD, ALDH3A2, ALG6, ALK, ALOX12, ALPK1, ANGEL1, ANKRD34B, ANO10, ANO6, ANO9, APCS, APOL4, ARF6, ARFGEF3, ARHGAP12, ARHGAP32, ARHGEF10L, ARPC1B, ARPP21, ARSI, ASAP3, ATF4, ATG14, ATOSA, ATP10A, ATP13A1, ATP13A5, ATP2A1, ATP4A, ATP5F1B, ATP5MC1, ATP8B2, B3GAT3, BAMBI, BAZ2B, BBS5, BCAR1, BCAR3, BCAT2, BCL9L, BCLAF1, BIN3, BIRC6, BIVM, BLTP1, BLTP3B, BPTF, BRD2, BRD9, BSN, BTNL9, BYSL, C11orf42, C11orf87, C14orf93, C1orf105, C2orf78, CA7, CACNA1E, CACNA2D1, CAMK2B, CAMK2D, CAMK4, CAMKK2, CAMSAP1, CANT1, CAPN1, CAPN15, CAPNS2, CAPRIN2, CARD14, CATSPERD, CBX5, CCDC112, CCDC14, CCDC15, CCDC171, CCDC39, CCDC74A, CCDC8, CCDC83, CCNK, CCNT2, CCT6A, CD19, CD200R1, CD248, CD72, CDC123, CDC7, CDCA7L, CDH16, CDH3, CDV3, CELSR1, CENPN, CEP57L1, CEP83, CERKL, CFAP100, CFAP410, CFAP43, CFAP52, CFAP65, CHD3, CHL1, CHRM4, CILK1, CLASRP, CLDND1, CLEC18B, CLHC1, CLPX, CMYA5, CNGA1, CNOT3, CNOT4, CNTN1, CNTN5, CNTN6, CNTNAP3, CNTRL, COL11A1, COL12A1, COL21A1, COL6A3, COL9A3, COLGALT1, COPG1, COQ8B, CORO2A, CPED1, CPLANE1, CRIP3, CRKL, CRYAA, CSDE1, CSF2RB, CSMD3, CSNK1D, CSNK1G3, CSRNP2, CTNND2, CTSB, CTXN3, CUBN, CYLD, CYP27C1, CYP2C8, CYP4A22, CYTH4, CYTIP, DAB1, DCHS2, DCLRE1C, DCST2, DDX1, DDX25, DDX6, DGKD, DHDH, DHPS, DHRS13, DIP2B, DLG2, DNAH5, DNMBP, DNMT1, DOCK1, DOCK10, DOCK9, DOP1B, DPF3, DPP4, DRD1, DYNC2H1, DZANK1, EBF2, ECE1, EDC3, EDEM2, EDNRB, EEF2, EIF3H, EIF4G1, ELFN2, EML6, ENAM, ENTREP1, EP300, EPB41L3, EPB42, EPHA5, EPHA7, EPHB2, EPS15L1, EPS8L3, EQTN, ERCC5, ERI2, ESPNL, ESRRB, EXOC2, FADS3, FAH, FAM133B, FAM184B, FASTKD5, FAT1, FAT4, FBN1, FBXL12, FBXO38, FBXO45, FCGBP, FER1L6, FGA, FGD3, FGD5, FGFR3, FIP1L1, FJX1, FKBP6, FLII, FLNB, FN1, FNDC1, FOLH1, FOXK2, FPR3, FRYL, FSAF1, FUT1, FUT9, FZD10, GALNT17, GALNTL5, GAPVD1, GART, GASK1B, GATAD2A, GBA2, GCNT2, GDF9, GFPT2, GGN, GGT7, GIMAP8, GIT1, GK5, GLI1, GLI2, GLIS1, GLP1R, GLYAT, GMPR2, GNA11, GNB1L, GNPAT, GPAT2, GPHA2, GPS2, GRAMD1C, GRAMD4, GRIK1, GRIN1, GRK5, GRK6, GRM4, GRM8, GSN, GUCA2A, H3C8, H4C8, H4C9, HABP2, HAPSTR1, HAUS8, HDAC7, HDC, HEATR5B, HECW1, HELQ, HELZ2, HEMGN, HHIPL2, HIVEP1, HIVEP2, HK2, HMGCS2, HNRNPAB, HNRNPCL1, HNRNPK, HOXA5, HPS5, HPS6, HPSE, HSPG2, HYCC1, IAH1, IARS1, IFI6, IGF2R, IGHMBP2, IGLON5, IL20RA, INPP4B, INPP5K, INVS, IPMK, IPO4, IRAK2, ITGA2, ITGA3, ITIH1, ITPRIPL1, ITSN2, IZUMO1, JMJD1C, KANK2, KAZALD1, KCNH1, KCNJ3, KCNK3, KCNT2, KCNV1, KCTD16, KDM4A, KDM5B, KDR, KIAA0319L, KIF14, KIF21A, KIF21B, KIF6, KIR2DL1, KLC2, KLF11, KLHL32, KLK9, KMT2D, KMT2E, KRABD2, KRT16, KRT24, KRT38, KRT85, LAMA1, LAMA2, LAMC2, LATS1, LCOR, LETMD1, LGR5, LGR6, LIN9, LMBRD1, LMTK2, LNX2, LONP1, LPA, LPCAT3, LPL, LPP, LRP1, LRP2, LRP5, LRP6, LRRC37A3, LRRC75B, LRRTM3, LSS, LUC7L, LURAP1, LZTR1, MACC1, MACF1, MADCAM1, MADD, MAGI3, MAN2A1, MAN2A2, MAP2, MAP3K19, MAP4, MAP4K1, MAP4K4, MAP9, MAPK8IP3, MAPK9, MBD3, MBD5, MBNL1, MCAT, MCEMP1, MCPH1, MED13L, MEF2D, MEPCE, METTL22, METTL25, MICAL2, MIS18BP1, MITF, MKNK2, MLF2, MMP15, MOB3C, MOGS, MON2, MOV10, MOV10L1, MPZL1, MRM1, MROH2B, MRPL10, MRPL48, MRPS27, MRTFB, MSTO1, MTF1, MUC16, MUSK, MYBL2, MYCBP2, MYCBPAP, MYH14, MYH6, MYO18A, MYO1B, MYO1C, MYO1H, MYO5A, MYO7B, MYOM2, MYPN, N4BP1, NAA20, NAA38, NAALAD2, NAT10, NBEA, NBPF1, NCAM1, NCKAP1L, NCOA2, NCOA3, NCOA5, NCOR2, NDC80, NDUFAF6, NDUFAF7, NDUFS3, NDUFV3, NECTIN1, NEDD8-MDP1, NEFH, NELL1, NF1, NLRP2, NLRP7, NME6, NOP2, NOS1, NPFFR2, NPNT, NPY5R, NSD1, NTN3, NTRK2, NUP155, NXNL2, NXPE2, ODAD1, OLFM3, OPLAH, OR10P1, OR10Q1, OR13F1, OR1F1, OR2B6, OR2F2, OR2H1, OR2W3, OR4B1, OR4D9, OR4K13, OR5D13, OR6C2, OR6M1, OR8S1, ORC4, ORM1, OTUB1, PACS1, PAFAH2, PAK6, PALB2, PAQR3, PARP10, PARP12, PBXIP1, PCCB, PCDH20, PCDH7, PCDHB8, PCF11, PCLO, PCM1, PCNX3, PCSK7, PCYOX1, PCYT1A, PDE4DIP, PDGFRB, PDLIM4, PDPR, PDS5A, PDXDC1, PDZD2, PENK, PEX1, PGAM5, PGM3, PHC3, PHKB, PHLDB1, PI4K2A, PIDD1, PIEZO1, PIK3C2A, PIK3R6, PIP5K1A, PITPNM3, PITRM1, PKD1, PLA2G12B, PLCH1, PLCH2, PLEKHA7, PLEKHD1, PLEKHN1, PLXNA4, PLXNB1, PLXND1, PMEL, PNKP, PNPLA6, POC5, PODXL2, POGK, POLN, POLR2A, POLR2B, POSTN, POTEE, POU4F3, PPARD, PPFIA1, PPP2R5A, PPP4R4, PRC1, PREB, PRELP, PREX2, PRKCG, PROKR2, PRORP, PRPF8, PRSS23, PRSS3, PRSS38, PSD, PSG5, PSMB6, PSMD3, PTGER3, PTOV1, PTPN3, PTPRD, PTPRF, PTPRJ, PTPRN2, PTPRU, PVRIG, PYGO2, QTRT1, RAB3GAP2, RABEP1, RALGAPA1, RALGAPB, RAMP3, RANBP2, RANBP3L, RANBP6, RANBP9, RAPGEF4, RAPGEF6, RAPSN, RARA, RASA2, RASSF6, RBM26, RECK, RECQL5, RELN, RERE, RETREG3, RFX3, RFX7, RHEBL1, RHOBTB2, RIC1, RIC8A, RILPL2, RINL, RIPOR2, RIT2, RLN2, RMND1, RNF141, RNF20, RNF213, RNF40, RNH1, ROBO3, ROBO4, RPL3, RPTN, RSPH4A, RSRC1, RTCB, RTN4RL1, RUSC2, RYR3, SAMD8, SAMM50, SART3, SASH1, SBF1, SBSN, SC5D, SCAPER, SCCPDH, SCGB3A1, SCMH1, SCN2A, SCN3A, SCN5A, SCNN1D, SCO1, SCOC, SCP2, SCRIB, SCYL1, SCYL2, SDK1, SELENBP1, SELENON, SELPLG, SEMA3E, SEMA5B, SERAC1, SERBP1, SERPINB4, SESN3, SET, SETD2, SF3B3, SGTB, SH3RF3, SHANK2, SHCBP1, SHPRH, SIMC1, SIRPB1, SKOR1, SLAMF6, SLC13A2, SLC16A13, SLC17A6, SLC17A9, SLC22A23, SLC23A3, SLC24A1, SLC24A3, SLC25A26, SLC27A5, SLC2A1, SLC30A1, SLC30A6, SLC4A10, SLC4A8, SLC5A3, SLC6A3, SLC7A7, SLC9A1, SLFN12, SLFN14, SMARCAL1, SMC4, SMG5, SMURF1, SNAPC4, SNAPIN, SNED1, SNX25, SNX29, SOAT1, SORL1, SP140, SPAG5, SPAG9, SPAST, SPATA2, SPHKAP, SPICE1, SPMIP3, SPOCK3, SPRYD3, SPTA1, SPTBN5, SPTY2D1, SRCAP, SRPK1, SRRM2, SRRM5, SSUH2, ST8SIA2, STAG3, STAM, STARD9, STK10, STK24, STX3, SUDS3, SUGP1, SUPT16H, SV2C, SYNE1, SYNE2, SYNGR1, SYNRG, SYT4, SYT7, SYTL3, TAS2R9, TBC1D1, TBC1D28, TBCCD1, TBCK, TDRD5, TENM2, TENM4, TENT5C, TEX2, TGM7, THAP9, THBS4, THRA, THSD7A, TLCD5, TLE3, TLL1, TM9SF1, TM9SF4, TMC5, TMEM100, TMEM11, TMEM151B, TMEM170B, TMEM218, TMEM235, TMEM258, TMEM39A, TMEM39B, TMEM87B, TNFRSF19, TNFRSF1A, TNIK, TNNC1, TNPO3, TOGARAM2, TPCN1, TPRKB, TRABD, TRAM1L1, TRIM2, TRIM37, TRIM46, TRIP4, TRPS1, TSC2, TSEN34, TSKS, TSPOAP1, TTC27, TTC28, TTF2, TTLL1, TTLL8, TTLL9, TTN, TUBB3, TUBGCP5, TYK2, U2AF1, UBA6, UBAC1, UBE4B, UBR2, UBR4, UBTD2, UGP2, UGT2A3, UGT2B4, ULBP1, ULK4, UNC5B, UPF1, USP28, USP32, USP34, USP45, USP47, USP48, USP49, USP5, USP7, USP8, UTP20, VAV2, VCP, VCPKMT, VIPAS39, VPS11, VPS13B, VPS18, VPS35L, VPS53, VSIG8, VWA8, VWDE, VWF, WASF1, WDR19, WDR25, WDR75, WNK1, WNK4, WSB1, WSCD1, WWC2, WWP1, XDH, XIRP2, XPO1, XPO6, XRN1, YIF1A, YY1AP1, ZBBX, ZBP1, ZBTB34, ZBTB39, ZBTB40, ZCCHC24, ZFR2, ZFYVE16, ZHX2, ZMYM6, ZMYND10, ZMYND8, ZNF138, ZNF155, ZNF16, ZNF174, ZNF2, ZNF20, ZNF217, ZNF227, ZNF229, ZNF235, ZNF319, ZNF345, ZNF354A, ZNF407, ZNF423, ZNF44, ZNF442, ZNF461, ZNF468, ZNF480, ZNF526, ZNF560, ZNF623, ZNF627, ZNF644, ZNF687, ZNF69, ZNF750, ZNF77, ZNF780A, ZNF780B, ZNF786, ZNF830, ZNF835, ZNF99, ZSCAN20, ZSCAN5C, ZSWIM4, ZW10, ZYG11A
Column: 41598_2020_79412_MOESM1_ESM.xlsx-supplementary_table_14-Unnamed_4
Caption: damaging by SIFT and variants with CADD score > 20 (Additional file 1; Table **S1**)  Supplementary Information 1

Genes (34): ANK2, ARID1B, ATP1A1, CELF4, CHD2, CHD8, CLASP1, CREBBP, DPP3, DYRK1A, FBH1, FOXP1, KATNAL2, KDM5B, KMT5B, LRP5, NAA15, NRXN1, NUAK1, PRKAR1B, PRKDC, PTEN, PTK7, SCN2A, SLC12A3, SLC6A1, STXBP1, SYNGAP1, TMEM39B, TRIP12, UNC80, USP45, WDFY3, ZC3H11A
Column: 41598_2020_79412_MOESM4_ESM.docx-0-Gene
Caption: levels (gene, GO terms, neuronal cell types and brain areas) (Additional file 4. Fig. **S1**)  Supplementary Information 4

Genes (14): CALML6, CMPK2, FAM177A1, FRG1, GRIN2B, HNRNPU, KLF16, KMT2C, MAP2K3, NFIA, POTEB2, PRKDC, RNPC3, SMARCA4
Column: 41598_2020_79412_MOESM4_ESM.docx-1-Gene
Caption: levels (gene, GO terms, neuronal cell types and brain areas) (Additional file 4. Fig. **S1**)  Supplementary Information 4

Genes (180): A2M, ABCA6, ABHD8, ACAD11, ACTR3C, ALG13, AP3D1, ARHGAP39, ARHGEF5, ARID1B, ASMT, ATF7IP2, ATRNL1, BPTF, BTBD8, CACFD1, CACNA1E, CACNA1I, CADM1, CDC14A, CDK13, CELA3A, CELF4, CHD8, CHPF2, CHPT1, CIT, CNTN4, CPAMD8, CPSF1, CPSF6, CPSF7, CRELD1, CSMD1, CYP2C9, DDC, DIP2A, DLGAP1, DLK1, DNAH17, DNMT3A, DPY19L1, DUS1L, DUT, ECT2, EMCN, ENO4, EXOSC10, FAM193A, FARP2, FHOD3, FIG4, FLCN, FMNL2, FOXP1, FRMD5, FURIN, GAREM2, GIPC3, GIT2, GLDC, GLYCTK, GRIA2, GRIK3, H3-3A, HCN2, HES7, HUWE1, INSRR, IPO11, IQSEC2, ITPK1, JDP2, KANSL3, KCNC2, KDF1, KDM5B, KDM5C, KIF21A, KIF21B, KMT2C, KRABD2, LOC102724428, LRFN3, MAOA, MAST2, MBD5, MDGA1, ME3, METTL17, MIMS1, MON1B, MRPL24, MRPL4, MRPS25, MTCL3, MTHFR, MYBPC2, MYLK4, NCOR2, NEK1, NIFK, NKIRAS2, NOC4L, NOS2, NOXO1, NPAS3, NPRL3, NR1H2, NUP88, PAFAH1B3, PANX2, PAPPA, PCDHGA8, PCSK6, PCYT1A, PHC3, PKD1, PLEKHH2, PLTP, PREX1, PRKCB, RASEF, RBM15, RCN3, RFPL4B, RGPD3, RHOBTB2, RNF19A, RPS5, RRAS, SATB1, SCAF1, SCAF4, SCARA3, SCN2A, SCYL3, SERAC1, SF3A2, SGTA, SH2B2, SIPA1L3, SLC15A2, SLC6A1, SLFN14, SMAD4, SMARCA2, SMC1A, SMG8, SNTN, SP2, SPEG, SPPL3, SRPRA, STXBP1, TAAR5, TANC2, TAOK1, TAOK2, TBC1D8, TCF20, TET1, TH, TIMELESS, TLN2, TNKS, TRIP12, TTC34, UBR4, VCAM1, VPS13D, VWA5B1, WDR33, WDR88, WFS1, XRCC5, XYLT2, YWHAZ, ZBTB5, ZNF366
Column: 41598_2020_79412_MOESM2_ESM.xlsx-supplementary_table_5-Germinal_targeted_genes_from_the_Spanish_cohort_included_in_TADA-denovo_analysis; 41598_2020_79412_MOESM2_ESM.xlsx-supplementary_table_16-TADA_output_of_germinal_targeted_genes_from_the_Spanish_cohort
Caption: = 362; germinal genes in the combined cohort = 1210 (Additional file 2; Tables **S5**)  Supplementary Information 2

Genes (105): ACADVL, ADAMTS7, ADGRE2, AFDN, AFF1, AKAP4, AKAP7, ARF1, ARHGAP5, ATL3, BCL11A, BIRC2, BIRC6, BRD9, BTBD9, CALML6, CANX, CARD10, CDC27, CDK13, CERS2, CHD3, CRIP2, DST, EIF3D, EPHB2, ESYT2, FAM171A2, FFAR1, FHOD3, FOXO3, FRG1, GABBR2, GRIN2B, GSTP1, HCN4, IDH3G, IL3RA, IPO8, IQSEC2, ITFG2, KCNK6, KIFC3, KMT2C, KRTAP5-4, LATS1, LRRC4C, MAGI1, MAN2B1, MAP2K3, MBD6, MED13L, NABP2, NBEAL2, NFIA, NOTCH2, OLFM3, PALM3, PDE4DIP, PI4KA, PIM1, PKD1, PLXNA3, POLE, POTEB2, PPM1E, PRDM16, PRDX6, PROB1, QSOX2, QTGAL, RAB40B, RBMX, RGPD3, RGS6, RIMBP3, RNFT2, SART3, SCUBE1, SENP3, SLC25A22, SLC25A28, SLC26A11, SOBP, SPDYE4, SPTBN5, SRGAP2, SSR2, ST13, STRN, SV2C, TAF1, TLN1, TLR2, TNRC6B, TTC23, UBE2R2, ULBP2, USHBP1, VEGFA, VWF, ZMYM3, ZNF276, ZNF697, ZNF98
Column: 41598_2020_79412_MOESM2_ESM.xlsx-supplementary_table_6-PZMs_targeted_genes_from_the_Spanish_cohort_included_in_TADA-denovo_analysis; 41598_2020_79412_MOESM2_ESM.xlsx-supplementary_table_17-TADA_output_of_PZMs_targeted_genes_from_the_Spanish_cohort
Caption: = 362; germinal genes in the combined cohort = 1210 (Additional file 2; Tables **S5**)  Supplementary Information 2

Genes (1201): A2M, AASS, ABCA1, ABCA12, ABCA13, ABCA6, ABCA7, ABCB9, ABCC4, ABCC5, ABCD3, ABCF1, ABCG1, ABHD12, ABHD8, ABL1, ABR, ACACB, ACAD11, ACER2, ACIN1, ACSM5, ACTB, ACTR6, ACTRT3, ADAM18, ADAM2, ADCY3, ADCY5, ADD3, ADGRB1, ADGRL1, ADGRV1, ADSS2, AFAP1L1, AGAP1, AGAP2, AGGF1, AGK, AGO1, AGO4, AHDC1, AHI1, AHNAK, AHNAK2, AKAP1, AKIRIN2, ALDH18A1, ALG13, ALMS1, ALS2, AMBP, AMBRA1, AMOTL1, AMY2B, ANGEL1, ANGPT2, ANGPTL4, ANK2, ANKHD1, ANKRD13B, ANKRD17, ANKRD27, ANO5, ANO6, ANO9, ANTXR1, AP1G1, AP2M1, AP3B2, AP3D1, AP4E1, APAF1, APBA1, AQR, ARFGAP2, ARHGAP22, ARHGAP30, ARHGAP32, ARHGAP39, ARHGAP44, ARHGAP5, ARHGEF2, ARHGEF3, ARHGEF4, ARHGEF5, ARID1B, ARMC2, ARVCF, ASB1, ASB14, ASB15, ASB17, ASB4, ASL, ASMT, ASPHD2, ASXL3, ATF2, ATG9B, ATOSB, ATP10A, ATP10B, ATP1A1, ATP1A3, ATP1A4, ATP2A1, ATP4A, ATP6V1A, ATP8A1, ATP8B2, ATRNL1, AXL, BAP1, BAZ1A, BAZ1B, BCCIP, BCHE, BEST3, BICRAL, BIRC3, BIRC6, BLTP3A, BMP3, BNC1, BPNT1, BPTF, BRCA1, BRD4, BRPF1, BRPF3, BRSK1, BRSK2, BST2, BTBD8, BTBD9, BTN1A1, BTRC, C2CD3, C3, CA3, CA5A, CABIN1, CABP7, CACHD1, CACNA1D, CACNA1E, CACNA1H, CACNA1I, CACNA1S, CACNA2D1, CACNA2D3, CAMK2A, CAPN12, CAPRIN2, CARD10, CARS2, CASP8AP2, CAT, CAVIN4, CBL, CBX4, CCDC126, CCDC171, CCDC184, CCDC27, CCDC40, CCDC6, CCDC90B, CCHCR1, CCNB1, CCSER1, CCSER2, CCT4, CCT6B, CD151, CDC14A, CDC42BPA, CDH13, CDH23, CDH24, CDK13, CDKN2A, CDON, CEBPG, CECR2, CELF4, CELSR3, CENATAC, CEP135, CEP170B, CEP350, CERT1, CFAP100, CFAP410, CGNL1, CHD2, CHD4, CHD5, CHD7, CHD8, CHD9, CHPF2, CHPT1, CHRFAM7A, CHRM1, CHRNB1, CIBAR2, CIC, CLASP1, CLCA2, CLCN3, CLCN7, CLEC18B, CLIP2, CLP1, CMAS, CNGB3, CNKSR3, CNN1, CNTN4, CNTNAP4, COL1A2, COL23A1, COL26A1, COL5A2, COL5A3, COL6A6, COLEC12, COP1, COPA, COPZ1, COQ3, CORO1A, CPA1, CPD, CPPED1, CPS1, CPSF1, CPSF2, CPSF3, CPSF7, CR1L, CRACDL, CRB1, CREBBP, CRELD1, CRY2, CRYBA2, CSF1, CSMD1, CSNK1E, CSNK2A1, CSPG4, CST9, CTCF, CTNNB1, CTNNBIP1, CTR9, CUL3, CUL9, CUX2, CXXC5, CYP26B1, CYP27B1, CYP2C9, CYP4Z1, DAB2IP, DACT1, DAG1, DAP3, DBR1, DBX2, DCAF4, DCDC2B, DDC, DDX20, DDX23, DDX5, DEAF1, DENND4C, DENND5A, DENND6A, DENR, DFFB, DGAT1, DHX15, DHX29, DHX57, DHX9, DIAPH1, DICER1, DIDO1, DIP2A, DIP2B, DIS3, DLC1, DLEC1, DLG2, DLGAP1, DLX3, DMBX1, DMRT2, DMTN, DMXL2, DNA2, DNAH10, DNAH11, DNAH7, DNAJB5, DNAJC13, DNMBP, DNMT3A, DNTT, DOCK5, DOT1L, DPP3, DPY19L1, DPY19L3, DRC2, DSCAML1, DSG2, DUOX1, DUOX2, DUT, DYNC1H1, DYRK1A, DYSF, EBAG9, ECE1, ECT2, EDIL3, EDRF1, EEF1A2, EEF2, EFNA2, EGR3, EHD2, EIF2AK2, EIF2B5, EIF3B, EIF4G1, ELAVL3, ELOVL1, EMC3, EMCN, EML5, EMSY, ENO4, EPHB1, EPN2, ERBIN, ERCC6, ERI1, ERLEC1, ERN2, ERP44, ESS2, ETV1, ETV2, EVPL, EXOC2, EXOC5, EXPH5, EXT1, EXT2, FABP4, FAF2, FAM168B, FAM180B, FAM193A, FAM81B, FAM91A1, FAP, FAT1, FAT4, FBH1, FBN1, FBXW10, FBXW11, FCRL6, FGD3, FGD6, FGF2, FHOD3, FIG4, FLCN, FLII, FLVCR1, FMNL2, FN1, FNBP1L, FOCAD, FOXD3, FOXP1, FOXP2, FREM2, FREM3, FRMD5, FRY, FSHB, FURIN, GABBR1, GABRA1, GABRB2, GABRB3, GABRG2, GALNT17, GALNT3, GALNTL5, GAPVD1, GATA4, GCOM1, GFM2, GGNBP2, GGT7, GIGYF2, GIMAP8, GIPC3, GIPR, GIT2, GLCCI1, GLDC, GLI3, GLUD1, GLUL, GLYAT, GLYCTK, GNAI1, GNB2, GNB4, GNB5, GNPDA1, GNPTAB, GOLGA4, GOLGA5, GON4L, GOPC, GORASP2, GPATCH8, GPC5, GPCPD1, GPLD1, GPS1, GPSM1, GRAMD2B, GRAP2, GRB10, GRIA1, GRIA2, GRID2, GRIK1, GRIK3, GRIK4, GRIK5, GRK3, GRK4, GRM7, GSAP, GSK3B, GSKIP, GTF3C1, GUCY1A1, H2AZ2, H3-3A, H3C8, HADHA, HAUS1, HCN2, HDAC9, HEATR5B, HECTD4, HERC1, HERC2, HES7, HEY1, HGF, HID1, HLA-DQB2, HMBS, HMGXB3, HNRNPD, HNRNPR, HNRNPUL1, HPF1, HRH2, HSPA13, HSPA4, HSPB2, HSPG2, HUWE1, IARS1, IFI30, IGSF3, IKBKB, IL20RA, INIP, INPP4A, INSR, INSRR, IPO11, IQSEC2, ITGA5, ITGA7, ITGA8, ITGAL, ITGAV, ITIH3, ITPK1, ITPR3, ITSN1, ITSN2, JADE1, JADE2, JDP2, KANK1, KANSL3, KAT2A, KATNAL2, KAZN, KBTBD4, KCNA4, KCNC2, KCNH7, KCNH8, KCNJ15, KCNS1, KCNT2, KDM3A, KDM5B, KDM5C, KDM6B, KIAA0232, KIF14, KIF24, KIF25, KIF3C, KIRREL3, KLF17, KLHDC10, KLHL12, KLHL14, KLHL6, KMT2C, KMT5B, KNDC1, KNL1, KPRP, KRABD2, KRT25, KRT75, KRT80, KRT81, KRTAP9-3, KYAT3, LAMB4, LBR, LCE1B, LDHD, LEF1, LEMD3, LEO1, LHFPL3, LIMK1, LIPT2, LLGL2, LNX1, LOXL1, LRCH4, LRFN5, LRP1, LRP2, LRP5, LRRC40, LRRK1, LRRTM2, LRSAM1, LTK, LTN1, LUC7L2, MAD1L1, MADD, MAJIN, MAOA, MAP2K1, MAP2K5, MAP2K7, MAP3K10, MAP3K20, MAP4K1, MARF1, MARK2, MASP1, MAST2, MAU2, MBD5, MBNL1, MCAM, MCCC2, MCM6, MCM7, MDC1, MDGA1, ME1, ME3, MECOM, MED13L, MED21, MEF2C, MEF2D, MEMO1, MERTK, MET, METTL14, METTL16, METTL26, MFSD12, MGAT4B, MIB1, MICAL2, MIDN, MIMS1, MINK1, MKX, MLANA, MMAB, MMP21, MMP8, MOB4, MOGS, MON1B, MPHOSPH8, MPO, MRPL24, MRRF, MSANTD3, MSH2, MSH5, MTCL3, MTF2, MTHFR, MTMR2, MUC6, MVK, MYB, MYH10, MYH11, MYH2, MYH3, MYH9, MYLK4, MYO18B, MYO1D, MYO1E, MYO1G, MYO5A, MYO7B, MYT1L, N4BP1, NAA15, NACC1, NAV2, NAXD, NBEA, NCAN, NCDN, NCKAP1, NCOA1, NCOA6, NCOR2, NDNF, NDRG3, NDST2, NDST4, NEB, NEK1, NEK2, NF1, NFATC1, NFATC4, NFIA, NFIB, NFYA, NIBAN2, NIFK, NINL, NIPAL2, NISCH, NKIRAS2, NLGN1, NLRP3, NLRX1, NOL6, NOS2, NOTCH1, NOTCH3, NPAS3, NPRL3, NR1H2, NR2F1, NR3C2, NRAP, NRG4, NRXN1, NRXN3, NSD1, NSUN7, NT5C3A, NTN5, NTNG1, NTRK2, NUAK1, NUCB2, NUDCD1, NUDT6, NUMA1, NUP133, NUP188, NUP210, NUP88, NXPE4, OBSCN, OGDH, OR11L1, OR2T10, OR52M1, OR5B21, OR6C3, OR6V1, ORC4, OXR1, P2RX5, P4HA2, PACS2, PAFAH1B2, PAFAH1B3, PAK1IP1, PANK2, PAPOLG, PAPPA, PAPSS2, PARD3B, PARN, PBX1, PBX4, PCDH1, PCDH17, PCDH7, PCM1, PCNT, PCSK6, PCYOX1, PCYT1A, PDE11A, PDE6C, PDIA6, PDSS2, PEAR1, PELI1, PEX11B, PEX5L, PHF2, PHIP, PIAS1, PIEZO2, PIKFYVE, PINK1, PITX1, PKD2L1, PKDREJ, PKHD1, PLAAT3, PLCG2, PLEKHA8, PLEKHH2, PLOD2, PLVAP, PLXNA1, PM20D1, PNISR, PNPLA7, POGZ, POLQ, POU6F1, PPIP5K2, PPM1B, PPP1R3A, PPP2R1B, PPRC1, PRAME, PRCP, PRDM9, PREX1, PRKAR1B, PRKCA, PRKCB, PRKD1, PRKD2, PRKDC, PROKR2, PROS1, PRPF18, PRPF39, PRPF40A, PRPSAP2, PRRC2C, PSD4, PSMC4, PSMD12, PSMD3, PSME4, PSMG4, PTBP2, PTEN, PTGER4, PTGFRN, PTK2B, PTK7, PTMS, PTPN11, PTPN13, PTPN14, PTPRB, PTPRZ1, PUS7, PYGL, PYHIN1, PYROXD1, QTRT2, RAB2A, RAD51, RAD9B, RAI1, RANBP3L, RANBP9, RAPGEF4, RARA, RASEF, RBBP5, RBM12, RBM15, RBM27, RBM48, RBM8A, RC3H1, RCN3, RCOR2, RDH8, RELN, REM2, REPIN1, RERE, RETREG2, REV3L, REXO1, RFC5, RFX2, RFX7, RFX8, RGMA, RGPD3, RHOBTB2, RIC8A, RIGI, RIN2, RNF139, RNF167, RNF19A, RNF216, RNF25, RNF38, RNF6, ROBO3, RORA, RORB, RORC, RPAP1, RPF1, RPGRIP1L, RPS15, RPS5, RRAGC, RRAS, RRP12, RRP8, RSF1, RTF1, RTP2, RTP5, RUFY3, RUSC2, RUVBL1, RYR1, RYR2, RYR3, S100A1, SATB1, SBF1, SCAF1, SCAF4, SCARA3, SCN11A, SCN2A, SCN3A, SCN7A, SCNN1D, SCUBE2, SCYL2, SCYL3, SDHA, SDK2, SEC14L1, SEC14L5, SEC23A, SELENOI, SEMA5B, SERINC2, SESN1, SESN2, SETBP1, SETD2, SETD5, SETX, SF3A2, SF3B1, SF3B2, SFPQ, SFSWAP, SGIP1, SGSM3, SGTA, SH2B2, SH3D19, SH3YL1, SHANK3, SHPRH, SIN3A, SIX2, SKI, SLC12A3, SLC12A9, SLC15A2, SLC16A10, SLC16A9, SLC17A1, SLC22A11, SLC24A3, SLC34A1, SLC35G6, SLC35H1, SLC5A1, SLC67A1, SLC6A1, SLC6A12, SLC6A13, SLC6A5, SLC6A7, SLC8A2, SLCO1B3, SLFN13, SLFN5, SLITRK5, SLX4, SMAD4, SMAD6, SMAP2, SMARCA2, SMARCA5, SMARCC1, SMARCC2, SMARCE1, SMC1A, SMC3, SMC6, SMG8, SMURF1, SMYD1, SNAP29, SNAPC3, SNAPC5, SNCAIP, SND1, SNRNP200, SNRNP70, SNTG1, SNTN, SOAT1, SP3, SPAG17, SPAG9, SPDYC, SPEG, SPEN, SPG11, SPNS1, SPON2, SPPL3, SPRED2, SPSB1, SPTAN1, SPTBN1, SPTBN2, SRBD1, SRPK2, SRRM2, ST3GAL3, STARD4, STAT2, STAU2, STK31, STMN4, STOX2, STRN3, STXBP1, STXBP3, SUCLG2, SUFU, SUGT1, SUPT16H, SUPT3H, SVIL, SWAP70, SYMPK, SYNE1, SYNGAP1, SYNRG, SYT14, SYT7, SZT2, TAAR5, TAF9, TANC2, TAOK1, TAOK2, TAOK3, TATDN2, TBC1D22B, TBC1D23, TBCB, TBK1, TBR1, TBX4, TCF20, TCF7L2, TCN2, TDRD10, TEFM, TEKT3, TENM3, TENT2, TERF2, TET1, TET2, TEX10, TEX2, TFAP2C, TFIP11, TGM1, THSD4, THSD7A, TIAL1, TICAM2, TIMELESS, TLE2, TLE4, TLK1, TLN2, TM4SF19, TM9SF4, TMED7-TICAM2, TMEM131L, TMEM132C, TMEM39B, TMEM41A, TMEM42, TMEM94, TMPRSS6, TNKS, TNPO3, TNRC6B, TOP1, TP53BP1, TPBG, TPP2, TRAF4, TRAK1, TRAPPC11, TREH, TRIM37, TRIO, TRIP12, TRPC4, TRPM7, TRRAP, TRUB1, TSC2, TTC14, TTC21A, TTK, TTLL3, TTN, TUBB4B, TUBG1, TUBGCP2, TUBGCP4, TUBGCP5, TUSC2, TWF1, TXNRD1, UBAP2, UBE2N, UBE3C, UBR2, UBR4, UBR5, UBXN6, UEVLD, UGGT1, UGGT2, UGT1A1, UIMC1, UNC45B, UNC5D, UNC80, UPF3A, USF3, USP21, USP24, USP45, USP46, USP7, UTP20, UTP6, VANGL2, VARS1, VCAM1, VEZF1, VIL1, VPS13A, VPS25, VPS35, VPS35L, VPS39, VPS4A, VPS54, VPS8, VWA5B1, WDFY3, WDHD1, WDR27, WDR37, WDR88, WHR1, WNT9B, WRNIP1, XPO1, XPO5, XRCC5, XYLT1, XYLT2, YLPM1, YTHDC2, YWHAG, YWHAZ, ZAP70, ZBED11, ZBED8, ZBTB41, ZBTB5, ZC3H11A, ZC3H14, ZC3H4, ZDBF2, ZDHHC2, ZDHHC22, ZFAND5, ZFHX3, ZFPM2, ZFYVE26, ZKSCAN4, ZNF106, ZNF280D, ZNF318, ZNF366, ZNF423, ZNF445, ZNF451, ZNF462, ZNF546, ZNF598, ZNF615, ZNF638, ZNF76, ZNF774, ZNF777, ZNF786, ZNF804A, ZNF804B, ZNF853, ZNHIT6, ZYX
Column: 41598_2020_79412_MOESM2_ESM.xlsx-supplementary_table_7-Germinal_targeted_genes_from_the_combined_cohort_included_in_TADA-denovo_analysis; 41598_2020_79412_MOESM2_ESM.xlsx-supplementary_table_18-TADA_output_of_germinal_targeted_genes_from_the_combined_cohort
Caption: = 362; germinal genes in the combined cohort = 1210 (Additional file 2; Tables **S5**)  Supplementary Information 2

Genes (361): ABCA2, ABCA4, ABCC2, ACADVL, ACTC1, ADAD1, ADAMTS7, ADGRV1, AHCYL1, AHNAK2, AKAP10, AKAP4, ALMS1, AMY2B, ANKRD52, ANTXR2, ARF1, ARHGAP5, ARHGEF16, ARID2, ATL3, BCL11A, BIRC2, BIRC6, BLTP3A, BRCA1, BRCA2, BRD4, BTBD9, BZW2, CA3, CACNA1C, CACNA2D1, CACNG2, CALML6, CAMK1D, CANX, CARD10, CARD11, CARMIL2, CASR, CC2D1A, CCNJL, CCPG1, CD79B, CDC27, CDC42BPB, CDC42EP2, CDC7, CDHR2, CDK13, CELSR1, CEP162, CERS2, CFAP43, CHD2, CHD8, CHERP, CIC, CLEC18B, CMPK2, CNTNAP3, CPXM1, CRIP2, CSF2RB, CYP26A1, CYP2A13, DAG1, DAZAP2, DBF4B, DCAF5, DCLK1, DDA1, DDX17, DDX50, DEAF1, DNAAF1, DNAH17, DNAH9, DNAJC27, DSC1, DST, DYNC1H1, DYNC1LI2, DYSF, EFR3A, EID1, EIF3D, ENC1, ENPP2, EPN1, EPPK1, ESYT2, EXD2, EXOC1, EXOG, EYA1, FAM171A2, FAM177A1, FANCA, FAT3, FBLIM1, FBXW11, FFAR3, FHOD3, FN1, FOXO3, FRG1, G3BP1, G3BP2, GABBR1, GABBR2, GANAB, GANC, GIGYF2, GLDN, GNAO1, GNPDA2, GON4L, GPC5, GRIN2B, GTF2H1, GUCY2C, HCN4, HDAC1, HDGFL2, HECTD4, HMCN1, HMGA1, HNRNPU, HOXC6, HPCA, HS3ST3B1, HYDIN, IKZF2, IL3RA, ILF2, ING5, INTS6, INTS7, IPO8, IQCC, IQSEC2, IRAG2, ITFG2, ITPR3, JAKMIP1, KAT2B, KCNC1, KCNK6, KCTD20, KDM4B, KDR, KIFC3, KLF16, KLHL25, KMT2C, KMT2D, KRABD3, KRT34, KRTAP5-4, LAMA2, LAMB1, LATS1, LCORL, LRRC4C, LRRIQ4, LSM14A, LY75-CD302, MAK, MAP2K3, MAP4K3, MBD2, MDGA1, MED13L, MEF2C, MEGF10, MFN1, MGAM, MGAT4C, MIB1, MMRN1, MMS22L, MOXD1, MRPL21, MRPS5, MSANTD2, MTCL2, MTF2, MYH10, MYH14, MYO1C, MYO1E, MYO5C, MYO6, MYOCD, MYT1L, NABP2, NCOA6, NDRG3, NDUFB2, NEMF, NFIA, NFIL3, NFXL1, NLRP12, NME9, NOTCH2, NR2F1, NRG3, NT5C3B, NTRK3, OLFM3, OPRL1, OR13C2, OR5T3, PACS1, PAIP1, PAN2, PASK, PBX3, PCDHA2, PCK1, PCTP, PDE1B, PDE4DIP, PEG10, PI4KA, PIK3R2, PIWIL3, PLEKHA4, PLXNA3, POLA2, POLE, POTEB2, PPL, PPM1D, PPM1E, PPP5C, PPRC1, PRDM16, PRDX6, PRKCG, PRKDC, PRP4K, PRPF8, PSMB4, PSMD8, PSME2, PTEN, PTPN7, PTPRG, PTPRR, QPCTL, QTGAL, RABEP1, RAI14, RASAL1, RB1, RBM27, RBMX, RGPD3, RGS3, RGS6, RICTOR, RIMBP3, RNF213, RNFT2, RNPC3, RP9, RPL21, SART3, SASH1, SAXO6, SCG2, SCN2A, SCN4A, SCUBE1, SEC24D, SF1, SIGLEC5, SLC13A2, SLC1A4, SLC25A13, SLC25A28, SLC26A11, SLC29A1, SLC6A12, SLCO1C1, SMARCA4, SMC4, SMG7, SNX5, SPDYE4, SPON2, SPRR1A, SRGAP2, SSR2, SSRP1, ST13, STAU2, STEAP4, STRN, SUZ12, SV2A, SV2C, SYNE1, SYNGAP1, SYNJ1, TAF1, TBC1D2, TCF7L1, TCF7L2, TECTA, TFAP4, TFEB, THBS1, TLN1, TLR2, TMEM178A, TNFRSF8, TNRC18, TNXB, TPR, TPTE, TPTE2, TRAF6, TRPV4, TSGA10, TTN, TUT7, TYW5, UBE2R2, UBR4, UCMA, UGCG, UGGT2, UGT3A1, ULBP2, USH2A, USHBP1, USP7, VCPIP1, VEGFA, VWA8, VWF, WDR17, WDR26, WDR76, WDR81, XIRP1, XRN2, YBX3, ZBTB21, ZFR, ZMYM3, ZMYND11, ZNF276, ZNF697, ZNF98, ZRANB3
Column: 41598_2020_79412_MOESM2_ESM.xlsx-supplementary_table_8-PZMs_targeted_genes_from_the_combined_cohort_included_in_TADA-denovo_analysis; 41598_2020_79412_MOESM2_ESM.xlsx-supplementary_table_19-TADA_output_of_PZMs_targeted_genes_from_the_combined_cohort
Caption: = 362; germinal genes in the combined cohort = 1210 (Additional file 2; Tables **S5**)  Supplementary Information 2

Paper: PMC7801448 (part 3 of 3)
